Paper: PMC6276085
Source: Rummagene, which extracts columns of genes from supplementary tables. Genes are given as human symbols even where the study used another organism, and not in the table's order.

Column: thnov08p5419s1.xlsx-TargetScan-Ortholog_of_target_gene
Caption: Supplementary table S1  Click here for additional data file
Genes (375): AP1AR, PTPN14, PLD1, ROBO2, HECTD1, SPRY4, TRMT5, TENM4, STK40, SCRN1, RALGPS2, STRN, FOXG1, PIKFYVE, AGO2, CYB5R4, RHOB, PYGO1, AAK1, KBTBD7, LMBR1, BCL11B, DCUN1D3, RBPJ, EGR3, CHIC1, SOX7, PELI1, CHD7, NELL2, TNS1, RBM22, EPHA4, MXD1, UBN2, PDZD8, COL4A1, KPNA4, IL6R, C17orf75, RASEF, ST6GAL1, ARMC10, NIPBL, MBNL1, SLC2A4RG, MICALL1, POM121C, RNF111, MRPL45, S100A10, FGD4, RMND5A, PRP4K, YAP1, MKX, SMARCD1, ZCCHC3, PRRG4, PPP3CA, SNX29, CRIM1, RASA2, KDM7A, CCDC171, MCAM, TRIM33, SKI, FMN1, BCL2, NECTIN3, PI15, FRS2, ARMCX1, LRP6, GID4, MAPK10, HGF, GLYR1, TESK2, ADGRG2, HRK, LIFR, TIAM1, IFFO2, METAP1, SNX11, DUSP8, MTMR12, DMRTC1B, PDZD2, TMEM260, HSPA13, WNK3, THBD, SPRY2, LANCL1, SESN1, RBMS3, NETO2, DCAF7, HDAC9, CCR7, CADM2, CRYBG2, NUDT5, AP5M1, EDNRB, SATB1, RAVER2, PANK3, FOXP1, ACVR1C, MAP3K8, FASLG, GABRB2, SEMA3A, VCL, MAP3K1, PTGR3, MTHFD1, CASKIN1, KLF5, SNTB2, NHS, BNC2, PCBP1, CREBL2, AP3M1, MEIS1, VASH2, TGFBI, KCNA1, HYCC2, ZNF367, MEGF9, ZBTB47, ZBTB8A, SLC30A10, FOXP2, OLR1, MSL1, SLMAP, GLCCI1, RASGRP1, PLAG1, CCL20, ZNF704, HIPK3, NFAT5, DNAJA2, DST, DNAJC16, NPAS3, TGFBR2, KLF12, PITX2, NFIA, UBR3, FGF18, FCHO2, TIGD2, SLC16A10, PCBP2, ANKRD33B, RAB11A, BOLL, RP2, ATXN3, GAB1, IL6ST, RGS7BP, MIA3, VTA1, TGFB2, ZFP36L2, BRWD3, BRWD1, RELCH, CCL1, MCMBP, SASH1, SNX19, EIF4EBP2, KLHL15, PRKCE, PLEKHA1, FGF7, BAHD1, CNOT8, NTF3, XKR4, RPP25, HNRNPK, HNRNPU, EXTL3, TIMP3, EFNA2, RYBP, CNOT6, PAN3, ABCD2, KCNK10, C11orf87, SRL, CCL22, FIRRM, GATAD2B, SOX2, CDC25A, PAG1, EHD1, ADNP, GLIS2, GNG12, MAPK1, KLF3, RECK, FAM107B, RETSAT, SAMD8, AGO4, THRB, TMEM170A, GRAMD2B, VHL, TENT5A, FAM13A, WNT2B, JAG1, PURG, ST3GAL6, SOX5, POC1B, ASF1A, BCL7A, MAP2K3, KLF6, BTG2, SOWAHC, PDCD4, PDE3A, MSH2, RSRC2, AKIRIN1, NBEA, ETNK1, MBLAC2, WWP1, NEGR1, FHDC1, RTN4, FBXO11, ARHGEF12, SPART, RASA1, FAT3, PURA, SCML2, TRAPPC8, SRSF3, DAZL, MSX1, ABHD10, MEF2C, GXYLT1, ALX4, CPEB3, DAG1, TET1, PURB, ACVR2A, SPRY1, KLF9, TNKS, LCOR, TADA2A, RPS6KA3, ACBD5, CNTFR, KLHL42, SEMA3E, MOSMO, SESTD1, DNAJB14, FBXO28, BEST3, UBE2D3, JPH1, ESM1, PIK3R1, CMC1, SERP1, MATN2, FZD8, CSRNP3, SPPL3, CBX4, ZSWIM6, GTPBP10, PPP1R3A, SLC10A7, GTPBP1, PBRM1, FTO, TLK2, TSPAN2, BMPR2, PHF14, STAT3, STAG2, RSAD2, TRPM7, CREBRF, ALX1, XKR6, NIPAL1, PSRC1, TNPO1, ZNF207, BMP3, SUZ12, TNPO3, MINDY2, CADM1, SESN3, PFKM, XKR8, RAB22A, GPC4, AIF1L, IL12A, ARHGAP24, SOX6, BCAS3, PPP1R3B, COQ10B, PAIP2B, CDKN2C, TNRC6B, KRIT1, LEMD3, ELF2, OSR1, CD69, MTAP, LRRC57, RFFL, MPRIP, KAT6A, UNC80, SKP2, RNFT1, MICAL2, RPRD1A, RAD21, SOCS6, CDK6, MRPL49, RNF24, TBX2, SMAD7, KBTBD6, ROR1, NFIB, ERG, NAA50, RDX, PTPN9, MBNL3, TAGAP, CD47, YOD1, ANKRD46, PCSK6

Column: thnov08p5419s1.xlsx-miRTarBase-Target_Gene
Caption: Supplementary table S1  Click here for additional data file
Genes (603): E2F2, SMAD7, SPTLC3, PBRM1, TMEM245, AKT2, TET1, FOXP3, WNK1, PLD1, KNL1, NSD3, BDH2, CCL1, RALGPS2, PTGFR, MYC, BRCA1, SEMA5A, GPD1L, FAS, RPS7, ARMCX3, E2F1, MGAT4A, SLC9A6, TLR3, MIB1, SMC1A, UBR3, PRR14L, ATAD2B, ELAVL4, DDX46, TGIF1, GRPEL2, SET, JADE3, CCR1, SETD1B, IL12A, SPG11, PER3, MOXD1, FBXL2, CYP4V2, SOD3, SMN1, MEF2C, PURG, TRPM7, ABCB1, PIGX, ABCD3, ZYG11B, DTX3L, DDX55, RHOQ, VPS36, NCSTN, SRSF11, CDK2AP1, RABGAP1, SNX30, MT-CO2, CLU, SESTD1, NT5C2, RHOB, HIF1A, UGGT1, AFTPH, CCDC34, LCORL, CYBRD1, ZNF326, RNF6, SLC16A10, WSB1, ACTR2, MAP3K1, ZBTB20, PREPL, CPEB3, PTK2, CALD1, RPS6KA3, ZNF35, SACM1L, TMX4, PHACTR2, LMBR1, E2F3, MSH6, ZNF292, RAPH1, OXTR, CSNK1A1, KBTBD6, ATRX, TRIM38, ARHGEF12, JADE1, RFFL, STRBP, ESYT2, PTPN3, RPRD2, MKNK2, DMD, CCDC14, PITHD1, STAT3, ACBD5, GNB4, ZNF217, PTPDC1, GID4, BTG2, GPD2, EIF5, KLHL42, BCL10, SLC17A5, RP2, RDH11, GAPVD1, NFIA, NAA50, TIMCC, IL1B, DDR2, FASLG, ELOVL7, NIPBL, SNRK, EPM2AIP1, PCGF2, UBR5, BCL7A, ALMS1, LONRF2, MARCKS, THOC2, RSPRY1, SOCS1, VPS13A, BCL6, ISCU, EIF4EBP2, NUBPL, FOXO1, B3GNT5, AGGF1, ACAT1, PHF20L1, SYNE2, CEP152, AGO4, CCR7, PBX1, VHL, TOP2A, GOLGA4, KANSL3, PCBP1, RSF1, EXOC5, WNT5A, HMGB3, CCL20, FAXDC2, TICAM2, TOPORS, TMEM147, ELOVL4, PTEN, EPM2A, FNBP1, KLHL15, COL5A2, PPARA, FZD6, LAMP2, NKTR, DCP1A, SCRN1, FAM20B, SFXN1, IREB2, ITSN2, ENAH, TGFBR3, FERMT2, EIF2S1, SOCS4, HIPK3, PRRC1, ATXN10, FBXO3, DUSP8, PAG1, LIMCH1, NUFIP2, MTMR9, CCNG1, ZNF532, MYD88, WNK3, LIN7C, KLHL27, BNIP2, USP7, OLR1, PTBP3, DAXX, MAP2K3, CORO2A, STXBP5, ECI2, MON2, PARP1, DOCK7, VPS26A, EGFR, VEGFA, TAP1, PIK3R1, ZFYVE16, ANKRD28, TRIM2, EGLN1, RMND5A, CEMIP2, AUTS2, TRIM33, SLK, SGTB, GDF5, IVNS1ABP, REV3L, TGFBI, AKAP9, TBL1XR1, ZBTB47, DNM1L, EPHA4, CEBPB, TM9SF3, RNF185, PGRMC2, FAM3C, PLEKHA1, LPGAT1, PURA, PLAT, RUFY3, TAF1, MYEF2, CBX4, APAF1, LRRC57, NTF3, REV1, CDC25A, PM20D2, EDRF1, AP1AR, FOXO3, DCAF10, PYM1, EIF1AX, FAM217B, MEGF9, RNF111, HIC2, PATE2, FGF12, MEIS1, HAPLN1, CENPQ, SERPINB5, COBLL1, ARID4A, NSD2, ANKRD46, MYCBP2, FOXN2, TSNAX, HNRNPK, SESN1, MBNL1, KRIT1, WWP1, PDCD4, TENT5A, SERPINI1, TRAF7, RAI14, FOXN3, NFAT5, UTRN, PROSER1, TLR4, HERPUD2, LRP6, PKNOX1, NR2C2, SLC26A2, HNRNPH1, RAB22A, HMGB1, PPFIA4, MOAP1, ATMIN, TESK2, BASP1, ZNF587, SPPL3, ADNP, MUC1, RAB11FIP2, CAPRIN1, SECISBP2L, RASGRP1, ZNF367, TIAM1, NEK1, USP47, KLHL24, MEF2A, PIK3C2A, COX20, DSE, ARHGAP21, TGFBR2, ZBTB38, GK5, BAZ1B, ZCCHC3, FMR1, LIFR, APOLD1, PHIP, VASH2, DLG1, BCL2, PRPF39, RASEF, DNAAF9, PHF20, LARS1, DERL1, SGK3, JAG1, CASP8, DDX3X, CERS6, COL4A1, SPIN1, NBEA, WFS1, SMARCA4, DNAJC16, ZNF667, YME1L1, GP5, POLR3B, ITGB8, FILIP1L, PTGR3, PRKCE, ASRGL1, SLC5A3, WDR7, DCAF11, ANP32A, KLF5, LATS1, PPM1L, EXOC8, SREK1, ZRANB1, BTBD7, ZNF460, PLEKHA2, PRICKLE2, MGA, RECK, RAB6A, NSUN2, GPAM, OSBPL1A, DOCK5, CLCN5, TGFB2, DAAM1, RTN4, MRAP2, CNTRL, MORC3, SOX5, SASH1, MED9, PKD2, TLCD4, ZBTB8A, AGO2, SGCB, MSH2, LYRM7, CCDC9B, PHTF1, BMPR2, PIGN, ZNF207, GLCCI1, SETD2, FUBP1, ORC4, TP63, ATF7IP, FIGN, SMNDC1, FBXL13, YOD1, GLG1, NCAPG, ADGRG2, GTF2A1, KLK2, PURB, FMOD, SOCS5, DICER1, WWC2, NIN, OSBPL3, MTAP, TOR1AIP2, HYCC2, PALS1, TCEANC2, NAA30, GNAQ, RAB6C, SLC31A1, TPRG1L, TNFRSF11B, MALT1, STAG2, PDHA2, HS3ST3B1, PTPN14, SOX2, MSLN, DUSP10, ITPRID2, ATF2, PER2, ERBB2, PRKAB2, SIRT2, IRAK1, RNF11, NFKB1, CLIP4, RESF1, NETO2, JMY, FANCI, RASA1, SPRY4, FKBP5, FBXL17, SCAF11, BCAT1, ST6GAL1, VPS54, TIMP3, EIF4A2, PDGFD, SKP2, RRAGC, SERAC1, SATB1, KIFAP3, TP53BP2, RB1, CD47, NAV3, TNPO1, TMEM170A, RNF103, SEC63, MTMR12, CLOCK, PTX3, ICOSLG, ETNK1, RHO, FRS2, TCF21, MMP2, PFKFB2, APC, CKAP5, TPM1, PTAR1, SLAIN2, PLOD3, RASGRP3, TGFB1, DOCK4, DCAF8, TRIM59, IGF1R, MDM4, BOC, ICAM1, DYNC1LI2, PLPP1, OSR1, TNFRSF10B, SRPK2, SPRY2, LDAH, SAR1A, EDIL3, PELI1, KLF9, FDXACB1, AP3M1, TNS3, SP1, BTBD3, LRRFIP1, DMTF1, UQCRB, HPGD, TUBGCP5, FGFRL1, MAP3K2, APPL1, PLEKHA8, LNPK, CDK6, BTN3A3, STUB1, CEP97, TSHZ3, PIAS3, PALLD, RAPGEF6, HECTD1, TRAPPC2, B3GALNT1, UBE2N, SPATS2L, MTPN, ATP11B, ATP2B4, USP34, TNRC6B, SNRNP48, SUZ12, SLMAP, TAF5, DOCK10, TNFAIP3, PARP9, HPS5, SOWAHC, CRYBG1, GTF2I, KAT6A, PAN3, MRPS10, GNE, NCOA3, NFIB, CXCL10, JPH1, MMP9, GXYLT2, SOCS6, OTUD1, TTC33, DDAH1, PSMD9, REST, MYO9A, CADM1, CDK19, DDHD2, SAMD5, FBXO11, BMI1, KBTBD7, ERP44, ZMYM2, HOXA9, PPIF

Column: thnov08p5419s1.xlsx-Miranda-geneID
Caption: Supplementary table S1  Click here for additional data file
Genes (1107): MAP2, GATAD2B, DUSP16, SNRPD3, SETD1B, MED28, ZFP14, ITPRID2, RSBN1, VCF1, DESI2, DNM1L, SUV39H2, RSRC2, MEDAG, RASA1, LSM4, SELENOI, PCNX4, LRRC47, CMTM6, SPPL3, PKN2, CLINT1, SNX1, DST, THBS1, PLXDC2, PHLPP2, PSMB5, PER2, ZNF280D, SUDS3, AMPD3, ST6GAL1, IFT25, MBTD1, MEIS2, INTS3, GALNT2, ALG9, CABLES1, UBE3A, ATG14, SSU72, GABRG2, PPP1R3D, AREL1, E2F2, SLC71A1, CERT1, SRSF11, QSER1, UBE2K, NFAT5, FHIP2A, CERS2, RLIG1, DKK3, PTPN4, LIN7C, MSH2, RUNX1, RERG, DDX17, ARL8B, MRPL9, SEL1L, DNM2, ENAH, CLNS1A, BAZ2A, NAAA, ETNK1, UBTF, EEF1A1, AGO4, MIER3, IRF2BPL, LONP2, TOP2A, TPPP3, PSRC1, MOB4, GRK3, TPM3, CCSAP, ZNHIT6, VPS36, NUSAP1, EIF4B, CLDND1, PIK3C2A, ARID4A, RPS6KB1, MTMR12, PHF20, SOX5, RNF144A, ACBD5, BECN1, CIRSR, STK35, ATP5MC1, TTF2, COPS7A, SRSF2, UHMK1, OCIAD1, DICER1, ARPP19, PVR, XPO4, FOXM1, BARX2, HTN1, PIF1, EBF3, AFG2A, TMED7, TBX3, FAM13A, SLC25A44, C19orf53, DVL3, LANCL1, KLHL8, GNS, FMNL2, GTPBP1, HS3ST3B1, RAB22A, ZNF200, PCSK6, CYP27B1, CDC73, MTA2, UBN1, POLI, CTIF, ZFHX3, ANP32E, TNRC6B, IGF2BP1, SINHCAF, PAFAH1B1, MTRR, VASH1, DNAJC27, PLEKHH1, TOX4, ABHD4, SLC35D4, FOXP1, THAP12, SLC9A2, KIAA0319L, RPAP3, SLC2A4RG, IQGAP1, SNX27, CNIH4, AP4S1, GPR158, PITHD1, HK2, TRPM7, FAM114A2, FBXL17, SLC26A2, SUSD6, PPP2R1B, SLCO4A1, CDCA8, AK2, EDRF1, WSB1, CCDC142, INO80D, KDM5A, DPP8, EXPH5, FAM20B, IFT38, PDE4A, BRMS1L, PLEKHG2, DLG1, ELOVL4, CYP1B1, ZMYND11, N4BP2L1, FNIP2, PCNA, ATXN10, PRKCA, RBFOX2, RAN, ELL2, DYNC1LI1, CDON, PFKM, RCOR1, TCTA, PHLDA1, PACC1, PI4K2B, XPO1, PAPSS1, TMTC1, GNPDA1, GOLGA4, MEAK7, SLC40A1, MLPH, PRKAB2, GPCPD1, IL6ST, DIMT1, HAS3, ATP6V1A, CREB1, STRN, CCND2, DNAJC5, VPS4B, OLFM3, TENT5A, MAP3K8, FGFRL1, NAA50, NPTN, ATM, SH3RF1, DUSP5, SPRY2, TNS1, DYRK2, MYO1E, SLC47A1, RNF6, RASSF3, SCARB2, GLYR1, DNAJC6, MAP3K1, BTG2, PDCD4, MBNL1, MCU, RHOB, MYO3A, RASA2, EZH1, NINL, PAQR5, ATP9A, NCOA3, DAZL, SMG1, PTGES3, TCF20, SHISAL1, JMY, WDR48, TIMP3, RAD51AP1, APAF1, SLC16A7, DZIP1, RAB10, OSBPL11, HSD17B12, YAP1, PDXK, PTPRJ, KHNYN, APPL1, HSPA13, CAMKMT, CNOT6L, CAPRIN1, CAMSAP2, RPRD1A, CRTC3, SGO1, LTBP1, SH3D19, TWF1, CHD6, NFKB1, SLC46A3, TPRG1L, EPAS1, TEX261, RCN1, BTBD3, IKZF2, MKNK2, CRKL, IGF1R, LYRM1, CSRNP2, CCNG1, DNAJC15, PRKAA1, TOMM34, THAP10, DDX55, PHF13, RBSN, GID4, STK24, MSI1, VCL, STAMBP, SLC7A6, UNG, TNRC6A, PTGFRN, ABCC5, NAA30, EHD1, CCSER2, SLC2A13, BCAT1, UBE4A, RGS4, STIM2, DHX33, ACAT1, CSTB, HYCC2, G3BP2, PIK3R1, KCNAB2, ILF3, MAPK1, MAML1, NEO1, TMPO, STYK1, UBFD1, ACTR1A, ZRANB2, CDC50A, RAB15, MCAM, CRIM1, HPCAL1, MINDY2, PTPRG, NECTIN1, MIEF1, TMEM263, ELF2, BLZF1, ZZEF1, TRIM2, LGALSL, SLC7A11, CAST, EIF5, SLC39A9, LHFPL2, PRRX1, SLC16A6, PTPRB, ELAVL1, FOXK2, SDC3, UBE2D3, C7, LCA5, RAB11FIP2, BCL7A, TASOR2, FLI1, HECW2, TIE1, ARHGAP5, MEF2C, PPIF, DSG1, TP63, GPR180, LARP4, TBC1D4, GSE1, ACAD8, PELI2, GBP3, CPT2, BACH1, DLX2, MFAP3, HNRNPLL, FGF5, GPATCH2, RAPGEF6, KDM4B, TNFRSF19, HNMT, IFT81, PIK3R3, NUP58, VAMP7, ABHD10, FIRRM, KLHL42, SDHC, AIRIM, RBMS3, TRMT6, CASP8, SLC7A1, GALNT7, MAPRE1, MCTP2, ARHGEF7, ETS1, NPAS3, ENDOD1, AASDHPPT, NR5A2, WDR3, RALB, ILF2, KIAA2013, FHDC1, G2E3, MIA3, ALDH9A1, UBE2D1, AFTPH, REEP1, TET1, SRRM1, DGKH, TBX2, MAP1B, AEBP2, HNRNPU, CSNK2A1, MED13, SASS6, OXNAD1, METTL21A, SOAT1, MAP2K3, FKBP5, TRMT10A, FAF2, FGD4, SLC10A7, VRK3, VPS35L, HMGCR, SKP2, NT5DC3, CCNT2, CREBL2, NOMO3, SKI, NR2C1, IL1B, IFIT2, MAPK10, PFKFB2, NSUN2, APOB, IGHMBP2, SSTR1, KLF12, PRR5L, MYH9, RBCK1, NEK7, CACNG1, MAP2K7, BORA, DNAJB12, CORO1C, CDR2L, CLIP4, GPAT3, TESK2, LPGAT1, ZNF184, SCD5, RABL3, PANK3, ABTB1, ATOSA, GLCE, MINPP1, MBOAT7, VPS33A, RALGPS2, OBI1, RMND5A, HSPA8, RIC8B, RCOR3, LNPEP, ATP10D, SERP1, MATR3, RPL31, RNF11, STBD1, ZFP36L2, CDCA7, TGFB2, GSTCD, CD46, TBC1D15, CYP2U1, WASF2, MAP3K21, KIF3B, ATP2B1, DEGS1, KBTBD4, SAR1A, PLEKHB2, TP53BP2, RASSF8, CCL22, CNOT6, IER3IP1, DHCR24, CCT5, ABCD3, ADORA2A, KLHL5, METTL16, APH1B, SRSF6, SCAF11, ADPGK, ERGIC1, CD59, MGAT4A, TSPO, IQCH, GBP1, EPB41L5, UBA6, MED9, LARP1, DUSP10, GINS1, C1orf21, MKX, NOMO1, BIVM, TRMT5, H3-3B, PIKFYVE, RGS1, TMTC3, CTSC, CRY2, PIK3CA, ZFYVE9, INTS14, PAIP2B, TGFBI, CFH, OLA1, VPS26A, ATPAF1, SORBS2, MPPED2, ARL1, HTATIP2, TSNAX, WNT5A, ATAD2B, FOXO1, PIK3C2B, LIFR, ADNP, PPP2R5E, PLSCR4, ZNF576, LPIN3, CAMK2D, TGOLN2, SECISBP2L, TGFBR3, BCL11B, STARD13, TOB1, PEF1, RNASEL, TSEN2, EIF4G1, KDM3B, TAF5, RNF185, DNAJC16, KLF6, RAB21, MYEF2, WARS2, LIMA1, CBL, CCL20, KCNJ2, USO1, BSDC1, CNNM2, GAB1, C21orf91, PPP3CA, WWC2, FAM124A, MFAP1, RNF111, MED12L, LARP1B, MEF2A, ZNF776, ATP5IF1, PREPL, ATP11A, TSPAN2, LAMA5, ITPKC, SACS, TAOK1, TRIP11, SPATA2, TSPAN31, ANGEL1, IREB2, PAN3, ATP2B4, PTPRU, ERG, TIAM1, SIPA1L2, PRDM11, DSC2, ITGB1BP1, USP28, TRAPPC13, SCP2, CNOT9, ZCCHC2, MYSM1, MAP3K20, FAM234B, IFIT5, ZBTB11, SPTLC2, UBR3, PLEKHA1, BLTP3B, LRP6, FLOT2, RAB3GAP2, BNIP2, BAHD1, COPS4, RFFL, BRD1, GLS, PPP1R8, ARCN1, DUT, DDAH1, ZKSCAN2, RNF2, ABHD2, GNAI3, BMF, AP5M1, RAB11FIP5, ZSWIM6, ARNT, CMPK1, CEP85, TATDN2, BNIP1, MED21, DCN, TTC9, NAA40, TPCN2, EGLN1, HOMER1, RAP2A, LMNB1, ACTR6, ARHGAP32, MTHFD2, FAABTP, SOS2, TBC1D5, BCAS1, ONECUT2, AHSG, MEIS1, GABPB1, ARFRP1, SLC1A4, MERTK, NEK1, CRAMP1, DBNDD1, CAMKK2, LPIN1, MCM10, PKNOX1, FAM168B, MPHOSPH10, RTN4, WBP2, TOMM70, SLC35F5, SLC38A1, BCL10, SYT14, SAV1, EPB41L4A, DARS2, SEC22A, GNB4, PPIG, MPRIP, PRPSAP2, TXNL4A, MIDEAS, SNX11, AKR1C2, SOX9, GLIS2, KHDC1, ADRB1, SPRING1, TMEM50B, LMO3, CDS2, EIF2A, ZNF112, MSMO1, DNMT3B, EXOC5, IL6R, FANCI, FASLG, EIF4EBP2, LGR6, ACCS, CD226, RBM27, ATP6V0E1, POLDIP3, WWTR1, FAM107B, PTPN14, NSD2, FBXL20, ACVRL1, MARCHF6, FLNB, MIPOL1, ZSCAN20, HAX1, RPIA, GPD2, GOLGA3, RBM22, G3BP1, JAG1, PID1, SNX4, TDP2, USP53, PSME3, ZNF207, IL17RD, CLIC5, ACVR2A, UBL3, ANKRD12, CTCF, SLC22A23, HMGCS2, CELF5, SCD, HSPH1, CERK, HSDL1, YIPF5, DCAF7, NEDD4, PTCD3, ARHGAP31, MTPAP, FCHO2, ARHGEF26, RDX, SNAPIN, PLEKHG3, STOML1, VMP1, TRIM9, AHCTF1, ATG2A, KBTBD7, RAB11A, SIKE1, PDE4D, SETD6, NFE2L1, UAP1, TFAP2C, SH3GLB1, ANKRD27, RELCH, TMEM33, COTL1, LYPD3, PKD2, SLC38A2, SLK, TBC1D17, ACVR2B, LPP, RBMS1, SDE2, MINDY3, P4HA1, EPHA4, PYROXD1, ITFG2, PRXL2A, TNKS2, ZFYVE16, CLSTN2, PRKAA2, ITPR1, ZCCHC10, FAM53C, GPD1L, RAB2B, CHD1L, CDK2AP1, PPAT, DNAJA2, TRAPPC8, SSX2IP, ALG6, VASH2, MON2, APH1A, TRIM25, L2HGDH, JADE1, EIF5A, SYDE2, GCC2, FAM76B, RAF1, POLR3B, ARRDC3, PGAP6, DNTTIP1, STK4, TCF3, PMEPA1, ITIH1, SESN3, ATAD1, RNF24, PIAS3, RGCC, CBFB, SOX6, MORC3, CCL1, SC5D, C1orf216, CPEB3, YEATS4, SORL1, ARHGAP24, RDH11, ARHGAP29, C17orf75, CKAP2, HDLBP, KAT6B, KDM5B, REV1, DRAM2, KANSL3, SEPTIN11, PRPF3, ZNF211, CCDC102B, CTNNA1, XRN1, KLF3, GSS, IPO5, PDS5B, SAMD8, GXYLT1, AKR7A2, MGME1, PCDHA6, LNX2, MIB1, B4GALT5, AP1AR, BIRC5, NIN, SMARCD1, GCOM1, ADAM19, CCDC34, PRMT2, TRAF5, CDC42BPA, USP22, MRPL49, CCN1, CYBRD1, CACNA1G, GRSF1, SLF2, TMTC4, LUM, COX6A1, CCR7, ZMIZ1, KLF5, PKP1, SAMD10, SNAP29, CAB39, IDH1, ZRANB1, USP40, DIP2B, IL10, PRRG4, RTF1, DNAJA4, DCTN4, MAX, SMAD7, HS2ST1, SRPK1, THRB, CLIP1, GTF2H1, DLG5, NAV1, PKP4, CNN3, TANC1, RAB5B, USP46, VENTX, MXD1, USP24, HIPK3, TUBGCP3, TTL, FGF1, MRI1, ARMC8, ERBB3, TRIM11, NFIA, BTBD7, TUFT1, FBXO11, DENND10, NCAPD3, FXR1, SERBP1, P3H2, APPBP2, POU4F1, DDX1, RSAD2, KLHL20, PGM1, DCAF11, NKAPD1, ASAP2, PCDH10, TNPO1, SCLT1, EPS15, CGN, NAPB, PPM1H, MRPS25, SENP1, COQ9, SEC23A, BAMBI, PLD1, WDR55, INTS6, ERLIN1, GPATCH2L, RIT1, HSD17B4, LBR, WDR7, SMARCE1, MAST4, SLC17A5, ATP11B, SMAP2, SLC12A2, IPO11, SCYL3, CCDC47, SNX29, CNOT8, PAIP2, SPOCK1, SPART, LYST, ADGRE5, INPP4A, WAC, MICALL1, TSPAN3, TAF5L, GIT2, LEPR, FBXL2, RAB36, BRIX1, ABCA12, HECTD1, MAP4K3, TIMCC, STRADB, MTRF1, PALS1, GOT1, RPS6KA5, SLC11A2, MYO10, TRAPPC10, PDZD2, CCDC77, RAB23, CDK18, FBLN1, RASAL2, CLCC1, WDFY1, CNOT1, TRAK2, ZIC5, COL12A1, AP1S3, FERMT2, KMT2A, RNF138, BCL11A, ZC3H11A, ABI2, PLEKHA3, DSTN, MRPS10, SQSTM1, OTULIN, UBE2Z, VIM, AJUBA, RAVER2, SLC12A6, DMAC2, REEP5, GRAMD2B, RPA2, RCBTB1, KPNA6, SH3PXD2A, SLC36A1, ADIPOR1, APOC1, UNKL, SLC7A6OS, TENT4A, VHL, CRYZ, DCUN1D4, CD69, ATXN3, ARL14EP, FBXO28, CBX4

Column: thnov08p5419s1.xlsx-Miranda-geneName
Caption: Supplementary table S1  Click here for additional data file
Genes (1385): NR2C2, INO80D, OSTM1, CAMKK2, LSM3, ARL5A, SERTAD2, FBXO28, FXN, ZBTB41, SMIM14, LPIN3, TENT5C, PIP5K1B, MON2, ADPGK, DARS2, LONRF2, SENP1, DDI2, GTF2I, TCF4, MOB1B, L2HGDH, BCL2, SDE2, SCAF11, UTP14C, PTPN9, SNX11, ZNF709, AEBP2, TNS1, BRIX1, APOC1, SH3GLB1, SCD5, HSPA8, CDK14, RNASE4, H4C9, GSS, CBLL1, FNBP1, MPRIP, HNRNPU, LARP4, SEC24C, CASTOR1, NSD2, MCU, LSM4, SAMD8, E2F3, ZCCHC3, CACNB2, PHC3, TOMM70, IDS, ETNK1, TAF8, SPRED1, ALDH9A1, LZTFL1, NKIRAS1, SNTB1, RAB23, MXRA7, CMBL, C9orf40, SUSD6, KIAA2013, AMPD3, LCA5, PCSK6, ACVR2B, MRM2, CREBL2, ZFP1, PCGF3, PRRC1, INTS3, JCAD, GLYR1, TEAD1, AKIRIN1, NRCAM, RYBP, ESYT2, PPIF, G2E3, RPIA, PI4K2B, RASEF, PCDHA13, ARHGEF12, KMT2D, MBOAT7, SOD2, HPSE2, CAPN2, DSC2, SMAD7, WAC, ZNF326, VENTX, PPIG, UNG, MATCAP2, SRCIN1, CDON, TGFBR2, PDS5B, VPS35L, ZNF449, SLC31A2, IPPK, ARHGEF26, ZNF33B, UBL3, FNIP2, SAV1, ZNF654, PPP2R5E, ARID4A, MCC, USP46, TP53INP1, SGK3, CKS1B, SHROOM2, SOX5, PGAP4, MINDY3, EXOC5, SLC2A12, NETO2, SNX29, FGD4, SLC31A1, PRDM11, RTL8B, NECTIN1, SLC71A2, RCCD1, FGF5, KRT80, PAQR3, SLF2, STOML1, ZNF207, EXTL3, HAX1, USF3, CADM1, GPCPD1, IKBKG, RAF1, GLCCI1, SLC47A1, H3-3B, PITPNA, FOXK2, TRAPPC8, TCF20, COQ9, CDC42BPA, MRPS22, SPON1, CDC42EP3, SLC18B1, OLR1, ZBTB39, TRAPPC10, PTPRJ, FAM50B, SRRM1, NHS, PRRC2B, CLINT1, MCMBP, NFKB1, KCNAB2, VCL, AP3M1, SLC39A9, HDLBP, GRAMD2B, TNFRSF11B, ITPR1, CYB561D1, THAP6, MSMO1, CDKN2AIP, RDH11, ILF2, KMT2A, MCAM, STK36, EPM2AIP1, TOMM34, SACS, SDC3, CLSTN2, HBS1L, HPCAL1, B4GAT1, GRB2, TRMT61A, CCDC120, SNX27, PCDHAC1, GPR158, SMAD2, WDR48, CASKIN1, BNIP2, ITGAM, FNIP1, CEP97, ARMCX5, FAM114A2, HSD17B12, EFNA1, AHCYL2, CCR6, ARHGEF3, WDFY1, RAB6C, PPP2R1B, TADA2A, GLIS2, BRMS1L, IFT81, DCAF11, MIA3, EXPH5, GSTCD, TMC7, NIPBL, TMPO, CENPN, UPRT, ANKRD34A, AHCTF1, ST6GAL1, SLC7A1, CYB5D1, HOXA9, INSR, TTF2, ACBD5, ZKSCAN2, TNRC6B, DNAJA2, DNM1L, DGKB, THAP12, BIRC5, ZNF367, ATPAF1, DVL3, LMBR1, CMPK1, NPAS3, RFLNA, SACM1L, RMND5A, CLNS1A, HSPH1, TPRG1L, RAB6D, CYP1B1, MAP3K8, CLCC1, GIMAP5, TRAF5, SMAP2, CYP2U1, CTR9, SKI, C1orf216, AP4S1, PDIK1L, MLPH, ARHGAP19, CSRNP3, ASAP1, USO1, PRKCE, CYBRD1, RSAD2, C19orf53, EP400, TRIM9, WDR55, PCBP2, TNFRSF10D, ATP6V0E1, IFIT2, CPT2, KLF9, GAB1, DNM2, MSL3, RBM22, EPB41L5, NAAA, SLC16A6, ARL14EP, UBR3, TFB2M, TSC1, CD2AP, DPP8, BCAT1, MBLAC2, BAHD1, GIT2, ZNF462, ARHGAP29, SUDS3, DNAJB14, STAU2, EPS15, IQGAP1, METTL21A, PPP4R3B, SORL1, PIGX, TFAP2C, ASCC3, SYNJ2BP, INTS14, SPTLC2, SNX1, MAP2K3, PGRMC2, LIN28B, ERG, RBM33, GTF2H1, ZNF83, BARX2, CTDSP2, DNAJC19, DNAJB12, CCDC47, NIPAL1, ENPP4, HDAC9, ZNF12, TMED4, SHISAL1, FAM3C, KDM7A, PIK3C2A, LGALSL, RAD51AP1, SLC7A6, UBA6, RAD21, MICOS10, ATG14, ZDHHC17, SASH1, USP47, CCL20, PHAX, BTLA, MEIS2, TMEM50B, IL1B, INTS6, CCDC77, RGS4, RESF1, KDM5A, LPP, B4GALT5, FAM76B, CCDC14, ZFYVE16, LHFPL2, POGLUT3, RASSF8, FOXO1, AREL1, KLF6, DORIP1, CAMSAP2, RNF217, TATDN2, CLIC2, KBTBD6, ITPKC, WDR7, MKX, STRADB, CAMTA1, SH3BGRL, FBLN1, EIF5, ZNF200, VASH2, PARM1, TPCN2, KBTBD4, CRIM1, SLC35F6, SULF1, LRRC57, KDM5B, TRIM59, EGR3, PPM1H, EIF1AX, LRR1, MAP4K3, MTPAP, CMTM6, RAB14, FUBP3, PFKFB2, PHF14, LGR6, MIER3, PTGES3, CCL1, LCOR, GALNT12, BLZF1, BICRAL, DESI2, TIAM1, SOCS4, RABIF, LEMD3, KLHL5, DRAM2, NKAPD1, RAP2A, TUFT1, HIF1AN, PCNX4, ZNF678, SRSF3, SLC46A3, TBX2, TRMT10A, WNT5A, IMP3, ZNF655, FMC1-LUC7L2, LRRC47, HSPA4L, GLCE, PTPRG, CASP2, SELENOI, DNASE1L1, TXNDC5, SGMS1, ATP10D, RAB11FIP2, WDR3, CERS2, ATP5MG, SERAC1, PCDHA1, SLC9A6, GASK1B, PAFAH1B1, PRR5L, STXBP5, CALCB, GPD1L, GALNT7, OLFM3, SERPINI1, HNRNPK, MAML1, CTCF, USP28, ZNF566, DLG5, TWF1, PDE4B, SAMD10, XPO4, GMFB, MYEF2, PPARD, MECP2, ZNF217, BRD10, RFFL, UBFD1, CPEB3, MFAP1, MAP3K1, NCOA4, PHF20, MICU3, SCARB2, MIDEAS, SOCS5, YKT6, ATP11A, MPHOSPH10, USP7, TOR1AIP2, STK35, LITAF, CCSAP, PLEKHH1, SASS6, MAPRE1, PPP1R3B, GNG12, FMR1, ADORA2A, SLC25A44, PIF1, TAF1, TDP2, POU4F1, IFT25, RBMS3, MYO10, VMP1, NUAK2, HAP1, RGS1, WWP2, CEP85, FLNB, ZNF280D, PSAT1, RPAP3, SOX6, VHL, UBE2E1, SQSTM1, STAT3, MYO3A, GCOM1, KCNG3, ARFRP1, MKNK2, MFAP4, SESTD1, YEATS4, TRIM33, ATAD1, POC1B-GALNT4, SPTY2D1, POLR3B, PLSCR4, FAT4, FAM47E-STBD1, CAST, KPNA6, RAN, ZNHIT6, BTRC, RCOR1, IPO5, NOMO2, CNOT6L, ARF6, USP38, ASF1A, ACTR1A, ACCS, DAG1, PDE7A, ANXA1, DLG1, SCYL3, PTK2, APH1B, SCD, TBC1D5, SOAT1, GBP3, SLC71A1, CRYL1, MBP, ZNF770, ZBTB38, FIRRM, ATP6V1A, DDX52, SMARCC1, AGO4, KCNJ2, OCIAD1, CCDC142, ACO1, SATB1, PACC1, BTBD7, GFM2, ZNF10, RDX, UBE3C, NUSAP1, RBMS1, TBC1D2B, ALPP, SRSF11, PCDH18, PLSCR1, RIMOC1, UBE2K, GOT1, CD164, ZFHX4, ZFP14, URM1, HMGCS2, TRAK2, NAPB, TOPORS, N4BP2L1, BNIP1, SGCB, MERTK, ZFP36L1, HNRNPA2B1, HTATIP2, ATXN7L3B, BAMBI, NPTN, CAPRIN1, CBX4, PYCR3, MATR3, SIKE1, PCDH10, BNIP5, RAB2B, OSGIN2, FOXM1, CKAP2, SRSF2, HTN1, GALNT4, SLBP, RECK, SINHCAF, SPATA2, PTPN13, LUC7L2, TEX15, LTBP1, ARCN1, NUP42, REV1, SNRK, COX6A1, SMC2, AP1S3, ATG5, PTPDC1, PLCB1, JADE3, STK38L, ZNF84, FBXL20, SAR1A, ZNF695, ZNF445, BMS1, SOX9, ABCC5, PCDHA9, KANK1, CCDC170, DBNDD1, ST3GAL1, SETD6, THBS1, HAUS3, MYO1E, AFG2B, VAMP7, STK3, MBNL1, BIVM, RAD51D, HMGCR, PCNA, ZMIZ1, STRN, GSE1, GNPDA1, CCDC34, LNX2, DIP2B, PPAT, EIF5A, SMARCD1, DUSP8, HIPK1, RBCK1, VCF1, AKAP12, ATP11C, JADE1, FAM124A, SYNJ2, FBXL2, GAPVD1, RPA2, MYBL1, RNF38, EIF4E3, RAB8A, NECTIN3, UAP1, SH3PXD2A, DRC8, PHF6, YIPF5, KLHL20, XPO1, CSNK2A1, DSTN, ZBTB24, SSU72, PNRC2, BMF, SLC1A4, MXD1, ATP11B, CACNG1, SESN1, MTMR1, AKAP7, ADIPOR1, DPYSL2, HNMT, MSH2, LNPEP, DGKH, PIAS3, ZNF708, RASA2, RAB10, TRPM7, ITGA1, EXOSC1, CAMK2D, PNPLA8, DCAF10, FASLG, MAP2K7, NAP1L5, MELK, RCBTB1, CHD1L, SLCO4A1, MBNL3, RNF111, C3orf70, KANSL3, SCRN1, CELF5, VANGL1, ZZEF1, PIK3R3, RP2, ARSD, LTN1, BMPR2, CAB39, JMY, PLEKHA2, ASB6, ATP9A, P4HA1, PITHD1, LETM1, NEO1, DLC1, PIK3CA, RASA1, ITPRIPL2, FIGN, EPHA4, MTPN, KLF12, CLIP4, MICALL1, UTP15, ZNF148, LUM, HNRNPF, MEF2A, RTF1, PYROXD1, PURA, DDX55, PELI1, ATAD2B, SPTSSB, FBXO33, GID4, METTL16, TTL, SSX2IP, KIF3B, EIF2A, HECTD1, NAA50, QSER1, FKBP14, GTPBP1, CLIP2, AJUBA, HSDL2, PRDX3, TAB2, SNRPD3, EFR3A, PDLIM5, ARL8B, PGRMC1, OGA, AP5M1, CERK, TJAP1, SORBS2, ZKSCAN8, PPP3CA, ITGB8, PRRX1, ZHX1, TBC1D4, ZBTB11, MRPL9, SRPRA, SALL3, IRF2BPL, DNAJC15, CD47, FANCI, CCNT2, UAP1L1, MAP7D2, BTBD9, GATAD2B, ERBB3, PIK3R1, MTMR12, PLEKHA1, PIGG, ARHGEF39, TMTC1, ZNF189, CLCN4, ANXA4, OTUD3, FAM234B, LYST, SLC5A3, FHIP1A, POLE3, RALB, STIM2, WARS2, DHCR24, CALU, ELOVL7, RTL10, UBE2D3, PEX19, SESN3, AKR1C2, RAB22A, OTULIN, HSPBAP1, PKP4, TAF5, ALG9, NFE2L1, MAPK1IP1L, PURB, STEAP2, FOXN2, CALD1, THRB, VASH1, PTBP3, MSX1, KRABD3, ILF3, ZBTB9, AGO2, ZSCAN20, RPL31, IL12A, RNF144A, PRPF3, MMP16, PALM2AKAP2, TNS3, RTKN2, PTPN11, YTHDF3, B3GALNT1, ABAT, LYRM7, RABGEF1, GK5, TNFRSF10B, UHMK1, RPL15, TLN2, HSPA12A, OAZ2, NR2C1, ASAP2, CNOT9, IL17RD, STAG2, FAM156B, NFATC2IP, COL4A1, MORC3, CRYZL1, SMG1, ATP2B1, ZRANB1, GFI1, RBSN, LOXL2, PGM5, FAM20B, PRRG4, TET2, USP22, TNKS2, SPTSSA, COPS4, PSMD12, TRAPPC2, SEC61B, TANC1, ALDH1A1, TBX3, METTL3, PDE4D, LONRF1, RELCH, MID1IP1, RAB11FIP5, CSTB, LCORL, RIOK1, PFKM, FHDC1, GCC2, CHCHD4, TOMM6, IGFBP3, HERPUD2, MTA2, ZC3HAV1, COL24A1, ZNF28, SLC37A3, CRTC3, SMARCE1, HLA-DQA1, PIK3C2B, PGAP6, ARFGAP3, DSG1, CXCL5, MAMLD1, TUBGCP3, FNDC1, MYSM1, ABI2, NIPSNAP2, HMGB3, SLC22A15, APOB, RNF138, MAP3K21, HOMER1, VRK3, NDN, KDM4B, RNF6, VMAC, NELL2, TMED10, MTBP, HSD17B4, CSRNP2, REEP5, APBB2, DKK3, XXYLT1, DNAJA1, UBE2D1, CEP57L1, MRPL30, UNKL, FGFRL1, MBL2, NOMO1, ABTB1, MKRN1, SOS2, CCND2, DNAJB6, MAX, OSTC, LIFR, CDC50A, KHNYN, MCM10, SOCS6, PSMB5, SIRAL1, SLC12A2, LRRC8B, SNAPIN, TNPO1, GINS1, APH1A, RAB21, CDC25A, SC5D, PCDHA5, HDDC3, EPAS1, LAT2, SECISBP2L, ETS1, TP63, CABLES1, USP24, GFM1, PKNOX1, E2F6, SPIN1, UST, ITSN2, CDR2L, RPRD1A, SLC16A10, PRPF39, TRIM2, NCOA2, ZNF510, AKR7A2, PCMT1, CRYZ, C17orf75, TBC1D15, NCSTN, SYPL1, SRSF6, MEAK7, FOXK1, UBE2O, PBRM1, ERBB4, TMEM80, NT5C3A, PRKAG2, TOP2A, RALGAPA1, PRKRA, SYT14, RPS6KA5, PRKAA1, ARFIP1, STARD13, EIF4EBP2, TMTC3, WWP1, IL6ST, CORO1C, SOX4, RAD51B, LMNB1, MYT1L, NIN, PEF1, STC1, HSDL1, IGF1R, BLTP3B, NFAM1, MORF4L2, PTPRU, IKBIP, OXNAD1, PLXDC2, PCDHAC2, MAST4, GPAT3, RAB3GAP2, TRMT6, GDAP1, IFT38, ARIH2, TGFBR1, TMEM263, TCAIM, GBP1, PLEKHA8, CHUK, PAPSS2, PAIP2B, AGGF1, CDK18, TIE1, ZCCHC10, CGN, ATG2A, RET, ZSWIM6, ERI1, SLC6A14, KDM3B, DYNC1LI1, LEAP2, KLF8, PPP1R8, CCR7, HBP1, RNF24, ZBED8, SLC38A2, GREB1, PSME3, BRD1, CRAMP1, RAB5B, ARNT, FBXO11, PPP1CC, PDE3A, RPL7, UBN1, DICER1, RTN4, ST6GALNAC6, TBC1D17, FAM168B, ELF2, CRYBG2, ZEB2, ATM, KLHL42, USP45, SERBP1, ACOT13, MYH9, RPS6KB1, SELENOT, LYSMD4, S100A10, ETV1, SPRY1, QKI, SPINT1, ATXN3, ALCAM, ARNT2, STX3, ATXN10, MTF1, TNKS, SLC12A6, FGF1, PJA2, AHSG, UBE3A, TADA2B, E2F7, ZMYND11, NAMPT, GXYLT1, SLC9A2, NOMO3, CD46, PIP4P2, CHD6, TSPAN31, SEL1L, ABCD3, TC2N, MED13, TASOR2, CACNA1G, SCML2, MAP1B, STK4, LRRC20, THBD, MVD, PIKFYVE, BTBD3, ATP5IF1, TSPAN2, RAB15, DNAJC16, FBN1, ADGRE5, PDP2, FKTN, DCUN1D4, STRADA, DCTN4, THAP10, LBR, COL4A5, PDXK, RSBN1, TMEM33, STAMBP, FXR1, TMEM184C, HIPK3, COX20, GPRASP2, DLG3, RASGRP1, GPC4, TMEM170A, FAM120AOS, PTPN14, SETX, MED9, KMT5A, ARHGAP24, SNED1, IER3IP1, SP140L, FERMT2, VIM, AP1AR, SNX30, TSHZ1, WDR44, PHLPP2, FAM107B, FBXL17, IREB2, PPARA, PTPN4, CFL2, CDC42SE1, ACAD8, GRK3, TLCD5, CREB1, NSUN2, KCTD12, ZFP69B, PDE4A, ZBTB35, ELL2, RCN1, PCDHA6, RBM12B, PAQR5, CYP27B1, STBD1, MAP2, DDAH1, PAIP2, TTC8, COTL1, MTMR9, KIAA0319L, KANK2, RALGAPB, PPM1L, PDZD2, SLC38A1, FAM13A, PLD1, IHH, SERPINB5, RNF185, DNMT3B, KAT6A, POLDIP3, MED21, TMEM106B, GRHL2, TNRC6A, LCLAT1, CBL, SH3D19, FAM220A, CDKN2B, CASP8, MTRF1, TGFB2, ARHGAP5, MRPS10, ZNF595, GTF3C4, UBE2W, LIMA1, DDHD2, SLC16A7, TCTA, TPM3, STK40, AQP4, TMEM248, CCL22, ANKFY1, ANKRD33B, DNAJA4, FOXP1, POLR2M, ATOSA, NF2, MOB4, CERT1, PLEKHB2, ARMCX3, UBE2Z, RCOR3, GOLGA4, COPS7A, PHLDA1, TPPP3, ZNF576, TXNIP, PAPSS1, EID1, DAZL, TRIP11, MARCKSL1, RIC8B, TGOLN2, CXCL10, TGFBR3, GNB4, TRPS1, ZFHX3, MEGF9, PIGN, CBFB, MSL1, GNS, SLC39A14, PCOLCE2, EBF3, POLI, SOWAHC, NR5A2, SERF1A, RBFOX2, IGF2BP1, GRSF1, AK2, WSB1, PTCD3, PKN2, C1QTNF1, MATN2, AIF1L, PGAM1, KBTBD7, CD69, MSI1, PRKAB2, ARL1, IDH3A, GOLM2

Column: thnov08p5419s1.xlsx-Shared-Targes_shared_by_all_3_databases
Caption: Supplementary table S1  Click here for additional data file
Genes (251): NELL2, PURG, C17orf75, RDX, CD69, CCL1, COL4A1, PBRM1, NTF3, PPP3CA, SESN1, AIF1L, SKI, CCL20, MKX, ZCCHC3, PIK3R1, EXTL3, STAT3, PAG1, TIAM1, SOX6, NIPAL1, FAM13A, ZBTB47, RNF111, LIFR, PHF14, MSH2, MEF2C, TNRC6B, THBD, ERG, TNPO1, RBM22, RELCH, SMAD7, RHOB, CDC25A, AP3M1, PCSK6, ACBD5, RBMS3, PDZD2, WWP1, KLF6, PTGR3, SPPL3, MPRIP, MXD1, RAB22A, MCAM, WNK3, LRRC57, PPP1R3B, DAG1, RECK, CDK6, STAG2, SOWAHC, NPAS3, AP1AR, RSAD2, HNRNPU, ATXN3, AKIRIN1, CD47, SPRY4, KLF5, MBLAC2, SMARCD1, PIKFYVE, CASKIN1, PCBP2, SLC16A10, ARHGEF12, VCL, FRS2, RPS6KA3, DNAJC16, CSRNP3, DAZL, GXYLT1, PAIP2B, RMND5A, RNF24, PAN3, CBX4, IL6ST, GID4, PLEKHA1, SNX29, FBXO11, TGFBI, NAA50, ZNF207, GAB1, PURA, TET1, PELI1, SATB1, DUSP8, FGD4, HIPK3, FAM107B, THRB, MIA3, RTN4, ANKRD46, NHS, DNAJB14, ZBTB8A, RASA1, JAG1, GNG12, AGO4, FHDC1, PDE3A, NIPBL, EIF4EBP2, NFAT5, ST6GAL1, PTPN9, GLYR1, ETNK1, SAMD8, STRN, HNRNPK, ANKRD33B, OLR1, SOX5, RPRD1A, OSR1, TADA2A, NETO2, MTMR12, NFIA, RASGRP1, CCR7, GTPBP1, SOX2, CCL22, PTPN14, SKP2, RASA2, SNX11, KLF9, MCMBP, SUZ12, CRIM1, SRSF3, PDCD4, TIMP3, BMPR2, YOD1, EPHA4, ARHGAP24, BCL7A, NBEA, KBTBD7, AGO2, FOXP1, TRAPPC8, CREBL2, TGFBR2, STK40, TESK2, KLF12, PCBP1, SESTD1, KLHL42, BCL2, FIRRM, FBXO28, SESN3, PURB, SPRY2, SASH1, HECTD1, EGR3, MSX1, SOCS6, LEMD3, MAP2K3, HYCC2, RALGPS2, TSPAN2, AP5M1, ADNP, SLMAP, MARCHF5, VHL, MTAP, ASF1A, TNS1, ZNF367, RFFL, PRRG4, GLCCI1, MEIS1, MBNL1, ZSWIM6, TBX2, LRP6, S100A10, MEGF9, VASH2, LMBR1, ELF2, SPRY1, HDAC9, NFIB, RAD21, RP2, CPEB3, PLD1, MATN2, SCRN1, MBNL3, GLIS2, KLHL15, KAT6A, TMEM170A, TRIM33, SOX7, DNAJA2, SCML2, MSL1, TENT5A, PFKM, BTG2, CADM1, MAP3K1, GATAD2B, TGFB2, RASEF, MAP3K8, TRPM7, MICALL1, PRKCE, TNKS, KRIT1, JPH1, KBTBD6, UBR3, RYBP, UBE2D3, IL12A, FASLG, GPC4, BAHD1
